Paper: PMC10235968 (part 2 of 3)
Gene lists read by software from the paper's tables and supplementary files (Rummagene). Names were converted to human gene symbols, whatever the organism studied; row order is not kept.

Column: pnas.2220148120.sd01.xlsx-BACE1_5_UTR_CE3-Unnamed_3
Caption: Dataset S01 (XLSX)  Click here for additional data file
Genes (1007): JCHAIN, SGPL1, HSDL2, IFIH1, JAKMIP3, ORM1, CARS1, IFT27, TOMM34, HACD3, RPS7, SUMO4, NDUFB4, SPRR2B, PPIF, AMBP, PTGES3, EPB41, CIAPIN1, PCK2, ANXA2, LAMTOR1, SYNCRIP, NOL4L, HNRNPU, SCAMP3, AVPR1A, SERBP1, MTAP, DIABLO, HGS, HSPB1, KIAA2013, EEF1G, RBX1, A2M, XPR1, OPA1, SET, FIS1, OR2T35, PRCP, MAP1B, PSMD4, MYH14, HSD17B4, CD5L, ATP5MG, ITIH4, TLN2, RPL6, IMPA1, RPS14, CFAP100, MDH2, LDHA, NUCKS1, PSMB5, LMO7, SSB, CTTN, RPL7, RBM8A, PHB1, DPYSL5, CDC37, NDUFV1, FABP5, FXR1, WARS1, FGB, TRNT1, HECTD1, LAP3, SHROOM3, DIP2C, GFUS, VDAC2, APOL4, HSPA5, APOA2, DPP3, SRM, DSC1, ATP5F1D, HP, SASH3, PCNT, MYL11, SERPIND1, EIF5B, H1-5, RPS16, PABPC1, ACP1, EML4, NUDC, COPS5, BTF3L4, ZFC3H1, PTPN1, DPM1, SUCLA2, ACLY, SRP72, PEBP1, BABAM1, PFN2, MRPL11, PCNP, PAICS, RRBP1, DIS3, GNL1, RPL37A, NRCAM, GALNT11, RPS29, AASDH, TPI1, S100A11, RPS20, TPM2, CAD, HSPH1, CAND1, NECTIN2, TIPRL, RPL29, BCAR1, UBE2M, RAB11A, RPS25, FKBP2, GSS, AP1B1, CLU, VGF, NUTF2, HSP90AB1, ATP5PD, PFKP, CISD2, DCD, ARPC2, DARS1, PGLS, SART3, RAC3, ACOT9, MPST, UCHL1, OLA1, PAFAH1B3, RPL38, COL1A1, FAM120A, MIX23, COPS4, DDAH1, CFH, SEC22B, H4C8, RPS5, PTBP1, PGRMC2, KLHL35, FXR2, ABRAXAS2, BCAT1, EIF3J, NAPA, EXOC6, HSPA8, ALDOA, EIF2S2, C3, CCT7, RPS17, CRYZ, DDX55, PDAP1, RAB10, RPS13, ME2, SUPT16H, HINT1, DNM1L, LAMP1, NCALD, ARF4, SIGIRR, MARCKS, NAE1, IARS1, RPS19, PPP2CA, RNMT, HARS1, PMPCB, VAMP2, ARPC4, HDGFL2, RPS11, HEXB, CRABP1, DHRS7, EIF5A, C1QBP, DIMT1, DUT, DARS2, HNRNPF, LYZ, H2BC5, RPS8, PDHB, SOD1, SFPQ, MRPL24, WDR1, TSPYL5, ITGA9, RPS9, CYGB, VEPH1, AGAP3, SLC25A5, ZC3H15, THOP1, MCM6, APCS, CAPRIN1, APOD, PPIA, PSMA7, TAGLN2, RAB5C, KIF18B, SPTBN1, MSH2, HPX, CAPNS1, SERPINF2, CCT8, U2SURP, HSP90AA1, CDK5, ATP6V1E1, RFC2, MED29, KARS1, ACTA2, ECH1, NARS1, CACYBP, ARL3, RNH1, TLK2, EDF1, PCBP1, XRCC5, TIA1, ANP32B, KPLCE, CKB, EEF1E1, DBH, SMO, TUBA1C, DAP3, COL18A1, GOT1, ANP32E, RPL8, CHCHD2, CYCS, GNB2, GSTP1, AK1, IMMT, TMF1, ATP6V0D1, C1QB, RASD1, SUB1, FN1, CCT4, NPLOC4, PIP, KANK2, DRG2, TES, DHX9, YWHAZ, C8A, ACIN1, OTUD3, MYH11, SHQ1, CNRIP1, PGRMC1, HLA-B, HSPA1B, EIF4A1, ARPC5, SLC25A6, PIK3CG, HNRNPM, DLST, RPL19, RTN1, PSMC4, LETM1, RPS3, PSMA3, CPOX, INTS4, ITIH2, APOL1, PGK1, SHMT2, CORO1C, MTPN, ESYT1, PSMD6, RUVBL2, PFKM, DDAH2, COX7A2, FASN, SH3BGRL3, PGAM1, AFM, YBX1, APOC1, IRGQ, ESD, RRAGA, SLC16A6, FLG2, PAM16, PSMD14, SRPRB, CPNE3, GAA, ADSS2, PPP2R1A, NAA10, COMT, EIF4B, CCDC47, GLS, FDPS, PAIP1, PAK1, NIPSNAP2, ARHGDIA, MRPL1, FAU, ATIC, PPA2, FKBP3, SRP9, RASL11A, MRPL38, PSMD2, HNRNPA1, RAB14, OTOG, DCXR, COPG1, PSME2, ITGB1, EIF4A2, RPLP1, HRG, KIF5C, AZGP1, CBFA2T3, VKORC1, QNG1, TPM4, ENO1, MCM2, EFL1, F2, USO1, EIF3C, PSME3, FCN3, BROX, ZMIZ1, NCDN, MRPS16, AARS1, KIF21A, RDX, FLNA, PFN1, HSP90B1, APEH, RPSA, FKBP4, SLIRP, LYPLA2, MYL1, ETFA, SH3GL1, ACTR3, USP14, RPS4X, PYM1, IPO7, S100A9, MARCKSL1, PAFAH1B2, EIF3L, AK2, NME1-NME2, FGG, PSMD12, ARCN1, CTBP1, IGF2BP3, SRSF1, HADHB, NME4, TXNDC12, APOB, RPS18, SNX6, RAB7A, RCN1, TBCD, PSMD8, ANXA5, S100A6, SLC3A2, PRDX4, SIGLEC16, DSP, ALYREF, YARS1, ENO2, PFAS, NSUN2, TCP1, LOC102724023, GSN, CTPS1, RTRAF, H1-10, HMGB3, RBBP7, APEX1, RPS12, TMEM167A, PSME1, HADHA, EIF3G, FTSJ3, LRPPRC, SLC30A3, OCA2, SEMA5B, PSMC3, PKM, MLEC, PRDX1, EIF2S3, PRKCSH, PSME3IP1, SDHA, PCDH11Y, SEC23B, SRP14, C1orf35, APRT, GGCT, A1BG, TUBB4B, DLG3, MYH10, ERLIN1, RAB3D, LDHB, APOC3, ARHGEF2, NEDD8-MDP1, BDH2, IGL, ERGIC1, DSG1, EEF1A2, CARHSP1, TMEM198, GANAB, RTL1, MYL6, MXRA7, PTMA, PSMD1, NUDCD2, RPL18, CHCHD3, MCM7, ADH5, EIF4G1, CLIP1, MAP10, GNG5, GCN1, SERPINA3, AK9, PSAT1, DAD1, LONP1, CARD8, NPM1, PMVK, TLN1, SEPTIN7, PPP5C, KCTD4, RPL21, DDX39B, HSF5, OTUD7A, STOML2, PROS1, MSH4, BZW2, DDRGK1, AIFM1, TTBK1, FLG, LPCAT2, PSMD11, SUCLG2, PDXP, IPO9, RBMX, SNRPD2, LRRC47, ANP32A, LZIC, RPLP2, RPL27A, HNRNPD, SAA2-SAA4, CKAP4, TRMT112, MS4A10, ALDH18A1, UBC, DDC, SPTAN1, SEC11A, TXN, GPX1, DHX30, TAF4, NASP, CEP170, PFDN2, ADRM1, PHGDH, RPL15, ALDH16A1, TRMT5, PIEZO1, PFDN6, ORC1, CALM3, ATP5PO, MRPS28, RPL5, SRP19, BRI3BP, PSMB6, CASP3, ACVR2B, PSMD7, PVR, BUD31, EIF1AY, HNRNPA2B1, CCT3, ETF1, FTL, CANX, PRPH, MYDGF, CAPZA2, LANCL2, MRPS23, EMC8, SPMAP2L, SFXN1, PSMA4, UBA1, SND1, PARK7, COPB2, AHSA1, PPP1R21, SLC25A1, MTCH2, NAGK, ATP5F1B, GOT2, C1S, SF3B2, SSRP1, KIAA0232, NCBP1, DDX3X, RPL30, ARF1, SAE1, GDI2, RPL35, CSNK2A1, SGTA, CRK, RPL17, LASP1, GAPDH, IGFN1, PINX1, MDK, C9, FEN1, PSMB3, PDCD10, RPL10A, APOA1, MAP4, DBNL, JPT2, URB1, EIF3E, RPL10, RPL14, EIF4G2, ACTB, FGF10, CBR1, EIF4A3, TSLIG3B, TXNDC17, NUCB1, PSMD13, PRDX3, LRRC59, KLC1, AGT, PC, ATP6V1C1, GAD1, ZBTB49, UBA2, FKBP1A, PGM2, CASP14, RAB1A, TKT, HSPA4, PMPCA, BPNT1, CCDC144A, LRG1, H1-4, RDH11, TUBB6, BAG6, PSMC6, GNAI3, PA2G4, PLIN3, ERP29, NUDT5, KNG1, MDH1, GLO1, MACF1, RPL3, PHB2, CDV3, SERPINB12, SBSN, RPS23, TMEM33, PBK, RPA1, ARG1, CFL1, RPL28, PDE12, AHSG, OXSR1, HRNR, TMSB4X, ISOC2, DPYSL4, ELOB, COPA, EEF2, MAP2, CALM1, UROD, HPRT1, SNX12, HBB, APOA4, DYNC1H1, SERPINC1, SCARB2, EEF1D, PDIA3, RPL31, NUDCD1, HSD17B10, XPO7, MT-CO2, GNPNAT1, RAP1B, ILF3, WDR75, DCTN6, VAC14, PRSS3, CSF2RB, RPS10, CDK6, MRPL37, EXOC3L4, RPL32, CNDP2, WDR77, TRIM28, STXBP1, PRKRA, YKT6, ADARB2, GSTO1, XRCC6, CKMT1A, ACOT2, ZSWIM9, DNAJC7, EIF3D, EIPR1, LSM4, TBC1D32, MRI1, FNTA, SLC25A22, ADO, PLCG1, C4B, GMFG, STIP1, PARD6G, DLD, VPS35, DRAP1, FBLN2, RBP1, LSM7, CSTA, RPL34, PRDX5, FGA, GM2A, NUDT1, GIPC2, VTN, RPL23A, RPLP0, EIF6, COX5A, PSMC1, POLDIP2, SEC61A1, RPL35A, MUC16, CTSB, SYNE1, AKR1A1, CS, JUP, NUCLEOLIN, RAN, MCM4, AP5M1, ACAT1, RPL4, PRSS1, HS3ST6, YWHAQ, LTF, MIF, PDZD7, TNPO1, ABCE1, NACA, TF, SERPINA2, NT5DC2, KIFC3, FLNB, CTSD, PPIH, ETFB, IDH2, GNAS, EMD, CLTC, PRKDC, TMPO, SCAMP2, PDHA1, DECR1, NNT, CCDC93, TBKBP1, GC, TPP2, APOE, SDHB, AIMP1, RHEB, CIMAP3, HUWE1, RARS1, XPO1, CAPN14, CRABP2, RPL13, RPS26, ATP5ME, TRPT1, TOR1AIP1, EIF4EBP2, H2AC15, CADM1, RAB4A, ATP5F1A, LRMDA, IGK, HBA2, RMND1, VAPB, SKP1, NUBP1, PTRHD1, GSTM3, BLMH, PFKL, SAR1A, PRKRIP1, PSMA1, FLOT1, RPL7A, LTA4H, SRPK2, UGT1A1, CIRBP, PECR, PPOX, DCTPP1, EML6, TUBA1A, QPRT, TPM1, RPS2, RPL24, RBP4, DDOST, ERO1A, PDIA4, RPL18A, AKR1B1, RANBP1, PGAM5, PLD3, ZSCAN5B, ACTR2, PITPNB, MYG1, DCX, TIMM8A, COLEC11, OFD1, SEC31A, COXFA4, EEF1B2, APMAP, TUBB, ECHS1, TPM3, STRAP, UBE2D2, BUB1, SCCPDH, ANKRD27, MYO1D, TMT1A, PRMT5, NAALADL1, FH, MYH9, NTPCR, LANCL1, LCLAT1, HSPD1, ELAVL2, TDRD12, EIF2B1, STMN1, CDC42BPB, DLAT, COX5B, GRB2, LSM3, PPM1G, PRDX6, EIF2S1, RPL36AL, ASMTL, RPS28, SSBP1, UBE2N, EIF3B, RPL27, TERF1, TMOD1, NIPSNAP1, SNRPA1, EPRS1, TTN, PRDX2, MAPRE1, TUBB2B, YWHAH, TMSB10, DTYMK, RPL36, PPP3CA, MCM3, ADPGK, SEPTIN2, S100A8, PKD2, IQGAP1, LDAH, PCNA, NUDT21, ACTN4, MTHFD1, GAP43, GDI1, PPIB, RHOT2, MAP3K20, DDX17, UBE2K, ECI1, TMX1, VAT1, TUFM, EZR, PSPH, CCT2, RPS3A, RPS15A, MRPL43, PEPD, UBE2V1, CNTN1, CAP1, PRPF19, HDHD5, CRMP1, POLR2H, NCOA5, RNASET2, PPA1, TBCB, BOLA2, PRMT1, SUCLG1, AKR1C3, RPS6, SRSF3, SRI, RTN4, TBCA, HYOU1, NADK2, TMED9, FTH1, CP, YWHAB, ATXN10

Column: pnas.2220148120.sd01.xlsx-BACE1_5_UTR_CE-cDNA-RBPs-Unnamed_0
Caption: Dataset S01 (XLSX)  Click here for additional data file
Genes (815): SLC25A3, HMGB2, ZGRF1, AP4M1, TNNT3, MYLK4, LETM1, SRSF2, CLIP1, YWHAZ, CALCOCO2, ADAMTSL3, ENOX2, HBD, SPRR3, RTN4, RTL3, RPL17, ZG16B, TXNRD1, HNRNPU, EIF2S3B, TRMT112, SYT16, PSMD4, LRPPRC, TNNC1, FGF21, TOMM70, OR2T35, FLOT2, CLTC, CKB, PRDX2, MCM5, PLEKHG5, TXN, YKT6, EIF6, IMPA1, TNIK, PPP2CA, NCAM1, CALM1, ZNFX1, ANP32A, ARPC4-TTLL3, FLG, DDAH2, EIF5A, LCN10, APOE, NARS1, DNAH3, TNNC2, CACYBP, APOC1, PGM1, SEPTIN6, SCRN1, RPS23, S100A8, HBB, XRCC5, NUTF2, RTN1, EEF1D, CTSD, CELSR2, FKBP3, RPS14, DDX39A, HYOU1, ME2, ZNF598, IDH1, EEF1G, PPAT, GSTM5, ANXA5, RPL26, ASXL1, KEL, TDRD12, CSTA, EIF4A2, TTC8, TTR, ACTN1, TALDO1, POU2F2, PABPC1, RAD23A, AMBP, RUVBL2, SCAMP3, IGFN1, APOC3, RPS28, CCDC124, APCS, PHB2, STMN1, PTF1A, RPL22, PRIM1, DSC1, RAG2, HSPA5, MYH3, HSD17B10, SAR1B, GSTP1, SEPTIN2, CD6, OR2T2, PPIB, MAGOHB, ST13, USP5, PDAP1, HSP90B1, DSG1, RAC2, APOC2, PGD, MARCKSL1, DAD1, HELZ2, PSMB5, H3-7, TUSC1, FTH1, NUCLEOLIN, ITGB3, PSPH, C4A, UTY, SHMT2, RAN, NPAS2, YWHAE, RABGAP1L, RAB1B, KANK2, APOA2, DRC11L, PCLO, ALDH18A1, ATP5F1A, GARIN5A, H3C1, MYL11, RPS20, VAMP3, PGAM1, BCLAF1, FGF10, MYH9, RAB1A, ECHS1, HSPA9, RPL23A, SPRR1A, COLEC11, TKT, PEBP1, CISD2, SERPINB12, ATP5MK, POF1B, RANBP1, PINX1, SERPING1, DLST, HSPA1B, NME2, SUMO2, BLMH, DDX1, PGRMC2, CNOT11, PDIA3, HNRNPA2B1, MARCKS, NUDCD1, UBQLN2, VDAC2, LUZP1, AHSG, CCDC25, SALL1, CRIP2, PDCD6IP, DARS2, PSIP1, KLHL5, PRAMEF2, GSTM3, PSMA7, USP9Y, PPT1, PCBP1, OLA1, APMAP, DPM1, SERPINB4, CFTR, MYO9A, NCOA5, TLN1, RHOT2, H2BC14, PAFAH1B2, DCX, HADHA, RPS7, DDOST, CPNE4, RHEB, SORD, CNN2, CPNE6, NAP1L4, IPO4, GSDMA, ARG1, SETX, CFL1, SPATA7, YWHAQ, ITIH2, GABRB3, CCDC88C, SHANK1, HBA2, HSPA8, TPM3, SDHB, SRSF8, RPS13, CNGA3, NUDT1, HSPA4, MTHFD1, ORM1, POLR3G, YWHAG, DPYSL5, PSMB6, SERPINA1, SUB1, ITGB8, VCP, PGLS, CALM2, TXNDC12, CRMP1, TENM4, NUDC, RAB5B, PSMA3, FLYWCH1, SPRR2D, GOT1, RPS11, TLL1, SERPINA3, SET, IGL, RPL12, UBA1, DBI, EHBP1, ANXA1, UNC80, MGA, DNAAF5, NUSAP1, APOA1, RPS26, DUT, TRPC6, DDB1, UBE2K, SEPTIN7, PIK3C2G, ALPI, JPT1, RPS19, GNB2, CUTA, PRDX1, SEC11A, PRDM2, POMK, PHB1, TMEM109, AKR1B1, SLC3A2, SLC25A12, RPSA, HSPH1, KIF5A, HNRNPK, C2CD2L, PSMD13, RPS27L, NEK3, FLG2, MYH2, PNN, UCHL1, LZTS2, CLCN7, SCYL1, CCDC88A, AHCY, EIF4H, TNIP2, MXRA5, TUBB2B, ACP1, GIPC2, DHX9, APOH, P4HB, RPS3A, SH3BGRL3, HARS1, TUBA1A, PRAF2, CANX, MRI1, ALDOA, AVPR1A, TENM2, SFXN1, DECR1, NUCKS1, PGAM5, HSP90AB1, MYL4, CSRNP3, RACK1, HSPB1, NIPSNAP2, FGG, AFAP1L1, SPICE1, DYRK3, CTBP1, RPL30, DBH, ZFR2, PTGES3, MDH2, FHAD1, RPS9, SHROOM3, HAS1, RPS16, HPN, MAT2A, NACA, PCBD1, ADPRHL1, SLC38A3, AZGP1, UBR2, UFM1, GLI1, FH, H2BC4, MAP4K1, EIF4ENIF1, GOT2, MAP9, VTN, PSMD3, LRRC47, NUP98, PGK1, MIF, PPP2R1A, CALML5, RBP1, SERPINB3, LAP3, SMG6, RUVBL1, YWHAH, ARHGEF17, EIF1AY, EIF5A2, CCR5, HPX, FABP5, CAPZA2, PAM16, TBCB, RANBP6, CGNL1, TCP1, NCOR1, TUBGCP5, PMPCB, LYZ, CSF2RB, SERPINB6, TUBB3, TSN, CFL2, HROB, TBCA, RAB10, SYT14, IFT54, UBALD2, H2AJ, HSPB8, PPIF, MYG1, SCARB2, ETV3, PSME1, FBXL19, RPL13, RAD50, OR2T11, AK9, ARHGEF1, PRKDC, DEFA3, CDK1, TEX15, MDFI, GEMIN4, ISOC1, EIF3B, MOS, SBSN, VGF, PSAP, ACTB, VEPH1, MXRA7, MYO9B, NPTX2, GPCPD1, CP, RHOC, PAFAH1B3, PSMB1, RPLP1, MCL1, EIF3L, CAP1, CCT5, TUBB, TRANK1, LIX1L, RABGAP1, CLU, LARS1, RPLP0, FHL1, CDK5, TMSB10, S100A7, RAB11A, WDR24, YARS1, S100A9, APEX1, PSMB4, GANAB, NPEPPS, UBA52, SMC5, NRG1, SFN, FAU, TXNDC17, ATP5F1D, PKD1L1, HSPD1, EEF1A2, DRG1, RAC3, HDHD5, KYAT3, SVIL, CTDSP1, UBE2M, PSMD7, VIM, BTF3L4, SIX6, PFN1, RAB2A, PFKM, CDH2, H4C8, ENO2, MERTK, NASP, PPP2R1B, SERBP1, PRMT1, C3, RPL23, COXFA4, DDC, PAICS, TGM3, RPL8, JUP, ELL3, RNH1, CSAD, PIN4, EIF3F, SNRPD2, ACAT1, CNBP, SLC25A6, PACS1, DCD, PSMA1, SSBP1, ACTA2, TRNP1, CCT2, RHOA, RAP1A, PRDX6, CCDC144A, RPS3, APOA4, DPYSL3, AARS1, HPRT1, TMSB4X, RPS8, SCAF11, GIMAP1, APRT, RTL1, CCT8, TF, ZSCAN5B, PRKCSH, TAF4, EIF4A1, TRIM28, KPLCE, GC, CALR, PEDS1-UBE2V1, HRNR, ANP32E, DCXR, CDSN, RPL9, COL20A1, TARDBP, HADHB, MYL1, G3BP1, AKR1C4, TTN, PKP1, CLPB, ATP5PB, GGCT, GJA10, ENO1, MDH1, HNRNPF, CAPZB, TPD52L2, PRDX3, FGA, LRRC39, RPL5, TELO2, ATP5PO, MCM6, RPL7, CDC42, NPM1, PTCHD3, RAP2B, PSMD12, PLXNA3, DLD, SERPINH1, EML6, CAPN3, KHSRP, MAML3, MRPL15, ATIC, RRBP1, APOD, FEN1, RPS2, PMM2, DIABLO, ANP32B, HSP90AA1, PA2G4, PSAT1, LRRC59, LRBA, CAND1, FUBP1, SBDS, LDHA, MCM3, LONP1, EIF4B, GDI1, GART, IGK, UBE2N, SLC25A5, HP, PRDX5, FGB, POLG, CEP135, RPS12, LDHB, WDR55, ZBTB35, RAB5A, ARL17A, TMEM167A, CALU, ABCF1, CCT3, RCN1, CPNE3, CD19, PDIA6, FRY, IPO5, RMND1, EIF3G, PEA15, ATP6V1G1, MT-CO2, SLC30A3, SUMO3, PIP, EIF2S1, A2M, DTNBP1, GNG5, SSB, IRAG2, PMVK, NAPA, HADH, ECH1, RPS4X, DPYSL2, LAMP1, PPM1G, PCBP2, SLIRP, TPM4, ACLY, TAX1BP1, CCT4, COX5B, OPA1, PKM, ARF4, LCN1, RBM45, ARF5, RAB5C, TARS1, GET3, FBLN2, TGM1, SEC22B, DPYSL4, MTPN, BLTP3B, EEF1B2, PTK7, SGCZ, SRM, PRDM8, TAGLN2, CKMT1A, GNPDA1, PRPS2, ARPC5, COX6C, JCHAIN, CTBP2, LYPLA2, RB1, PDIA4, CASP14, RPS18, ATP5F1B, TPM2, SKP1, RBBP4, S100A7A, HSPE1, MPDU1, ARHGDIA, SLF1, ADRB2, PTBP1, ANXA2, TRMT61B, EEF2, SMARCAD1, ALDH7A1, AHNAK, S100A11, HSPE1-MOB4, APOL1, DCTPP1, PEPD, PPA1, CNPY2, MAT2B, SRI, ALDH2, PRSS3, YWHAB, A1BG, PTPN2, PSMA6, EEF1A1, RPS5, ETF1, SEC31A, CWC25, ANKRD50, BEX5, STING1, CS, LGALS7, ALCAM, EIF2S3, LYPLA1, TMEM198, BOLA2, CCT7, GAP43, COX5A, CTSB, FKBP1A, CRABP1, VPS35, TUFM, TPI1, PPIA, KCNC1, TMX1, TFAP2D, XPO1, SEMA5A, RPL27, CGN, PRSS1, PHGDH, DSP, LGALS1, PSMC5, PSMD14, VAT1, SOD1, EIF1AX, RPS25, GDI2, PSMC6, PFDN2, CIAPIN1, UBE2V2, MYL6, ATR, FKBP4, KPNB1, DDX39B, TPM1, PRDX4, TUBA1C, SND1, ERO1A, FSCN1, UBC, OR4N5, LSM3, SERPINC1, AK1, FASN, RPLP2, ARCN1, GMFB, ZBTB49, AHSA1, ANKHD1, DNAH12, PARK7

Column: pnas.2220148120.sd01.xlsx-BACE1_5_UTR_CE-cDNA-RBPs-Unnamed_1
Caption: Dataset S01 (XLSX)  Click here for additional data file
Genes (229): PAICS, PCBP2, RPS16, RPS26, RPS20, PKM, SYNE1, PRDX6, TNC, IQGAP1, PDIA3, MOS, IGF2BP3, NRK, TUT4, PGAM1, RBM20, KDM2B, PRRT3, RAN, SASH3, ATP5F1B, UMPS, PGD, CCT3, FYCO1, PPA1, CDK18, FAM120C, NCOA5, FLG2, MGST3, MASTL, RPS27A, PDIA4, TFAP2D, SRSF5, HEATR5B, SRSF6, ASPM, RPS11, RACK1, RPL23, TSPYL5, OR1N2, CD34, NSD1, ZSWIM4, NFKBIL1, NOP53, H1-2, TPM4, MT-CO2, CLCA2, RPL27, FAM120A, HNRNPA3, PFN1, ALYREF, FEN1, SRGAP1, H1-10, G3BP2, CASKIN1, TUBA1C, SRSF7, HSP90AB1, ACTN1, VIM, ATP5F1A, TBCA, TLN1, MDH2, RAC3, SHROOM3, LRTM3, RUVBL1, RPS28, NUCLEOLIN, RPS5, BTBD2, ILF2, RPL23A, LRPPRC, RPS19, PGK1, RPL7, GPATCH4, MYH7, TBC1D1, AURKAIP1, VCL, SYNCRIP, ZFPL1, TIPRL, HS3ST6, SEC31A, UBA1, CGN, RPL22, CCDC158, VMA22, HNRNPR, ACTBL2, RPS2, PRDX5, ACTN4, RPS14, NHS, ACTG1, FHIP1B, TRAP1, PINK1, EIF4A3, MPC2, DIS3L2, SPIRE1, RPL36, VDAC3, FXR1, HGS, RTTN, PEAK1, RPS3A, CROCC, TUFM, ZMYM3, HSPE1, EEF1A1, SLC25A6, DHX30, ARSB, H3-7, C8orf82, KLK13, STARD9, CALU, ENO1, RNH1, RPS18, CEP170, EEF1G, JCAD, PCBP1, PHLPP1, RBM39, CHD7, KIF27, SYTL5, RPS13, BBS2, MAP3K5, LECT2, RPL34, PIK3R4, RPS4X, PRSS3, AVPR1A, ANXA5, YWHAB, SDHB, DHX57, DNAJC9, TUBB6, CLEC2B, PPIB, PHGDH, CKB, HSPA8, PPP1R1A, NCF2, ZDBF2, CMSS1, HNRNPK, ALKBH6, KIFC3, RPS25, H3-3A, LDHA, USH2A, POLR2B, LIMCH1, SRPK2, RSBN1L, HNRNPU, PLCH1, CFL1, GAPDH, RPS7, DDX28, MYH9, DDX21, ILF3, CSF2RB, PKD1L3, HNRNPD, HSP90AA1, STIP1, TUBB, MICAL2, ARHGDIA, FXR2, EIF3G, HSPD1, SRP9, TRIM65, VCP, MYL10, RPL13, DDX17, RBMX, CDK4, CLTC, HNRNPA0, RPL27A, CCT6A, HNRNPUL2, GSS, PPIA, RPL11, RPS6, HNRNPA2B1, AAMP, RPS8, HSPA9, CS, SRP14, VEPH1, SRSF3

Column: pnas.2220148120.sd01.xlsx-BACE1_5_UTR_CE-cDNA-RBPs-Unnamed_2
Caption: Dataset S01 (XLSX)  Click here for additional data file
Genes (1250): RPS17, RPL10, SON, ALDH9A1, DUT, RPL28, CD47, STOML2, UCHL5, PRDX4, DHRS7, DDOST, HBB, PPP2CA, CAND1, ACADM, RMND1, DHX30, APRT, PFN2, UBA3, UAP1, LAP3, ARL3, GPI, APOC1, DCTN2, RPL8, SEC24C, DBH, ECH1, PCNA, UGDH, CADM1, OGDH, NPM1, RPL24, GNAS, CFL2, IMPDH2, DTYMK, PDCD10, ATP6V1A, CBX3, TXNDC12, CLTA, XPO7, RPLP1, NDUFA5, HSD17B4, EEF1G, CHMP4B, PA2G4, PRSS1, RPL12, CCDC91, NDUFB4, MARK2, EXOC4, PLAA, PIAS1, ATP5PD, COX6C, FLOT1, OAT, CEP135, AMER2, SRSF3, HRG, PSMD14, INA, UCHL1, COX20, EIF3J, FGD1, RPS7, NCSTN, EIF2S3, AFM, GNPDA1, GLOD4, RPL38, CCT7, YWHAH, APEH, ARG1, GDI1, RPS3A, ARL8B, NEK3, HMGB2, HSD17B10, HM13, SYNJ1, DPP3, ARF1, SCAMP3, PAAF1, HSPB1, DHRS4L2, ITGA9, LSM8, TBP, AVPR1A, CNTN1, CPT1A, KLC1, TM9SF3, SIGLEC16, DDAH2, VDAC3, USP14, TMOD1, TPP2, PSMB3, NUDT5, PDHA1, CUL4B, CTPS2, PRPS1, CLSTN1, XPO5, RCN1, RPL27, PURB, PSMC6, MYH9, LSM3, PITPNB, PRKRA, PPP1R13L, SRP72, CKMT1A, VWA3A, ATP5MF, DCAKD, PSMD6, TIMM44, RNPEP, COPS6, UBE2D3, CRMP1, ALDOA, AKR1B1, CALU, CRYZ, SNRPD2, CAMK4, NDUFS6, PRDX2, TCP1, IGF2BP3, FABP5, RBM20, RPL34, SSR4, CKB, ENO2, VARS1, ECM1, ATOX1, RPS13, CLPB, CSDE1, BROX, MSH5, SLC7A5, MCCC2, TAF15, NDUFS3, EIF3CL, ENAH, RYR3, EML4, XPNPEP1, TMEM31, CPNE3, TMPO, GFUS, TRMT10C, GSTO1, TMEM198, PPFIA1, CHN1, ADPRS, MAP4, COX7C, SRRT, EMD, HNRNPUL2, SUCLG1, FNTA, CHMP2A, SERPINC1, LRRC47, NSFL1C, LSM4, RNMT, DDC, NT5DC2, SRSF1, SRC, DLST, ABCB6, MRE11, CRABP2, MAP2, RPS29, HDHD5, BMP15, PSMC1, CNRIP1, TMT1A, ABCA7, YARS1, DDT, DARS2, AK1, ADRM1, SMG6, SLC25A18, RDH11, EXOC3L4, IMMT, TRNT1, SYAP1, SMG1, EIF6, GSTP1, GALK1, PTBP1, KNG1, FLG, ILF2, SLC25A5, DAD1, DDB1, FTO, EIF4E, TRIP11, KCTD3, AK2, JAKMIP3, YBX1, CNN3, BUB3, PPAT, SEPTIN2, SAE1, AP2A1, FHDC1, ZNF207, CANX, SERPINA4, PSMD1, CTBP1, APOA2, SAR1A, ACAD8, DIABLO, EIF5, CRABP1, OVCA2, ZYX, PFDN4, EXOC7, CPSF6, VPS35, HDGFL2, ZG16B, GSPT1, MTHFD2, PLCL2, IGK, MYH10, TDRD12, HRNR, FLNA, TSLIG3B, CHD1, HNRNPA2B1, TPM1, LRRC59, RPS10, TRIP13, NPLOC4, PPFIA4, MRPS28, SF3A1, ALDH18A1, PRDM7, KPLCE, GOLGA3, SOD1, LAMP2, COPB2, TES, OXSR1, CDK2, TCEA1, VAT1, ACADVL, ADK, CHMP5, PAFAH1B3, PRKCA, CYFIP1, SPAG1, CNST, ACOT9, KIF16B, TSPYL5, ECI1, CHADL, EIF3A, ME2, RPL11, TWF1, EEF1A1, ANXA6, PHB2, UGGT1, ATP6V1G1, PTPN1, MICAL1, GSS, SET, RARS1, OTUD6B, FDPS, EIF4A2, MAT2A, PFN1, AZGP1, MGST3, WARS1, NDUFB10, KDELR2, UBLCP1, NAXE, RPS3, PCDH11Y, CLASP1, RPS20, NME1-NME2, MICOS10-NBL1, DCTPP1, PLOD3, PGRMC1, PDAP1, ELP2, EIF4EBP2, AP1B1, SLIRP, HNRNPUL1, PLEKHG5, RAB3A, S100A11, BZW2, PYM1, SHROOM3, TPM2, ACTR2, MAP2K6, STAM, RPL23, PRSS3, SERBP1, TMED4, TMEM70, RHOT2, CEP57L1, TM9SF4, RPL36A, LSM2, PFDN6, RNASEH2B, EIF2B1, TBL2, SRSF4, TIMCC, CPOX, SCRN1, RPS27L, PSMB6, DARS1, SRM, HMGB1, JCHAIN, PSMA4, CHCHD3, USP5, TIMM50, GRXCR2, SSRP1, DPY30, ARPC5, RPL37A, CALM1, SLC3A2, RPS26, APOD, EZR, PSAP, EIF5A, UBE2M, PLD3, APCS, GC, PMFBP1, DDX17, TMX1, NCDN, PGM1, GLTP, STIP1, SEC11A, AGRN, CTPS1, PAX9, NAA10, ATP5F1B, GPS1, ACTR3, ACTN4, ISOC2, SEPTIN9, RTN4, CHCHD2, XRCC6, CENPF, FIS1, SPPL2B, PARP9, ZNF451, FXR1, MCM6, RBP1, HADHB, SNAP91, BTF3, TKT, ATP5F1D, PTGES3, PGD, DRAP1, PDCD6IP, LZTFL1, CIB2, MYL12B, FKBP2, HNRNPD, UFM1, SH3GL1, HACD3, LRRC75A, SRPRB, SOD2, PDCD5, IPO5, CDK5RAP3, MRPL43, HPX, EIF4G2, PCNP, NARS1, SCPEP1, LAMP1, ARPC2, GSTM3, ERO1A, DECR1, CDC42, NNT, KRT34, ARAF, PARD6G, PSMA7, CYB561, PSMB4, EIF2B4, ZZZ3, TMED10, ORM1, ATXN10, NFS1, ESYT1, ZBTB49, CDK5, ACOX1, ZPR1, NCKAP1, RUVBL2, HARS1, NTPCR, LAMTOR3, TRIM25, DTD1, DDX3X, PRPF31, FUCA1, WWC3, NEDD8, PAFAH1B2, PFKL, TSFM, RNH1, AP1G1, HSPBP1, PGAM5, HS3ST6, SACK1B, HUWE1, RTL1, MCM7, MSH2, DNAJB1, CKAP5, PSMA1, CD5L, RPL7A, CSF2RB, RAB5C, SUPT16H, DCTN5, FEN1, PPP1R7, RPS16, ALDH2, SNX27, DBN1, HADH, PRPF6, PPT1, EIF3G, PAIP1, FLNB, COX6B1, SPCS2, NDUFV1, CLIC4, TEP1, RPSA, UBA1, EIF3E, RELA, EIF3B, FKBP1A, APOE, PFDN5, SERPINA2, HYOU1, HAX1, SNX12, P4HB, TUBB2B, RPA1, RPS15A, CREB5, CBR1, TXN, PGK1, RPS12, NUCKS1, GET3, ATP6V0D1, DNAJC8, ADGRF1, ADH5, SNRPD1, SDHB, SLC30A3, DPYSL5, DHX9, UBC, RFESD, CISD2, SNRNP200, STX6, CS, ATP5MG, DNAJC7, KPNB1, PPA1, PRMT1, PES1, HSDL2, FAU, C2orf80, FGF10, AOAH, MTHFD1L, PIP4K2B, PSMA2, DPYSL3, EFCAB5, PPME1, LYZ, MAP1B, JPT2, EFHD2, KPNA2, GDI2, BAG6, CAPZA2, TBCB, PPP2R5E, EIF4A3, FN3KRP, SLC16A2, RBMXL1, SGPL1, EIF2S1, HIBCH, CAPNS1, RPLP2, BABAM1, RPN2, CUTA, KLHL35, TARDBP, GIPC2, SERPINB12, SLC1A5, STUB1, CCT2, GNB2, ARPC4-TTLL3, ERP29, GRB2, EEF1D, BLMH, NECAP1, H3-4, RDX, ELOB, PSMD11, RER1, LDAH, RBBP7, PSMD13, REV1, COX5A, EIF3F, PGLYRP2, MET, DBNL, ETFA, SEC61G, RPS19, NUDT1, PTDSS1, PDXP, DDX55, LGALS3BP, HNRNPL, GMPS, HNRNPAB, MOB1A, MRPL1, CPSF3, PNPT1, RPL29, SPRR1B, GLRX3, CRNKL1, ATP5F1C, NONO, EHD3, C11orf58, AGPS, NRCAM, IPO7, EIPR1, PDE12, RPL30, RPS2, H2AC4, SYNE2, TTR, AIFM1, RPS18, RPS23, SLC25A24, DNAJC9, PECR, MACF1, SGTA, BCL2, AHSA1, HADHA, IMPDH1, KTN1, CPD, STRAP, RPS9, PCK2, BOLA2, SNRPB, RAB6B, SHQ1, ANKRD36, RPL35A, MYDGF, RBM8A, GGCT, SSR2, PCDHB4, RPL36, RPL10A, ARHGEF1, GM2A, RPL35, DPM3, AIP, NAPA, NACA, AGAP3, GSR, NME4, FXR2, NEK9, PEDS1-UBE2V1, NSUN2, SFXN3, CCT6A, SRI, PPP2R1A, EIF4G1, GFPT1, IGFN1, DSC1, PANK2, CASP3, SACM1L, TARS1, LONP1, YIF1B, RAB21, ELAVL2, PPP5C, LYPLA2, PUS7, HP, PRKCSH, DYNC1LI1, APOC3, NDUFV2, DIMT1, GOLGA4, GNG4, PSMD12, SERPINH1, EWSR1, LPCAT2, GNL1, FH, GSK3A, MICOS13, ITIH2, TIMM8A, EIF5B, GOT1, RPL13A, HDLBP, VTN, APOA4, MTAP, COX5B, SERPINA1, ASB7, PEA15, UBE2K, PPFIA2, NUB1, PTRHD1, SUMO2, MRPL27, ACYP1, HMGN3, EPRS1, FERMT2, AP5M1, ANP32A, PDIA3, ZC3HAV1, DDX5, RPL31, RBP3, SNRPA1, PINX1, RPS8, YRDC, PSMB5, QPRT, ARL1, TLN2, DCLK3, MLEC, XPR1, CCDC47, UBQLN4, NOL4L, SF3A2, TOR1AIP1, BCAP31, TOMM34, FAF1, NAA15, GAA, PDCD4, CPNE1, SPMAP2L, DNAJB11, HNRNPR, MARCKSL1, ANXA5, DCD, SFXN1, ASAH1, OR2T2, ATP6V1C1, IQGAP1, COMT, DDX39B, LSM6, ECHS1, RPL32, ATP5MK, TUBG1, PON1, APOH, TRAF2, UROD, NUDC, UBQLN2, EPS15L1, OSTC, MAD2L1, XRCC5, DUOX1, GPR183, SUCLA2, MIF, SF3B3, CCT3, ACOT1, RPL9, ICE1, TMEM33, MPDU1, WDR81, RAB7A, UBE2N, MAGOHB, TNPO3, SDHA, RPS6, OLA1, RPL18, ALDH7A1, LIN9, PPP6R3, VPS4B, EIF4H, MCM5, CRIP2, STRN4, PEPD, ATP5PB, PMM2, PLEKHA7, ANXA2, PSME3, TSNARE1, LRRC45, ETFB, PCDH1, PSMA3, CSTA, PUM2, MED16, C9, RAB4A, CDC37, ITIH4, TNPO1, SNX3, GAP43, PGLS, PGRMC2, RCSD1, S100A9, IGL, WDR1, RANBP1, CCT5, MYH11, PRELID2, SRSF7, POLDIP2, RBBP8, RALA, GPSM1, ARPC1B, APMAP, RAB10, YWHAZ, PRKDC, AKR1A1, NIT2, PRDX6, SPATC1L, PABPC4, MRPS16, ACP2, KPNA1, COX7A2, TPD52L2, RAB14, SEC22B, ITGB1, CTSD, UMPS, PHPT1, GORASP2, SUCLG2, RAB15, MRPL3, SEC31A, EEF1A2, SEPTIN7, MXRA7, SSB, ST13, PDHB, CLSTN3, ACOT7, TIMM9, DDAH1, RPL23A, CACYBP, OTUD7A, KIF5B, ACAT2, AARS2, LSM7, PLPBP, MYG1, PIN1, RUVBL1, NUDCD2, SRP14, PPP1R3F, GLG1, AKR1C3, ADSS2, PEBP1, NAGK, RTRAF, PDE4DIP, TPI1, CCT8, POLR2H, AFG3L2, RAB1A, MRPS23, ZRANB3, RPN1, TBCD, ZNF605, PYCR1, TRMT112, NUTF2, LETM1, RPL4, SRY, RPL22, NCAM1, PRDX5, RAD23B, LDHA, CLU, ADD1, MRPS22, DIS3, ISOC1, PCBP1, UQCRC2, CLCF1, RPS5, FUT8, EIF3D, ASNS, TOP1MT, PPIB, HINT1, AARS1, YME1L1, GANAB, SCARB2, YKT6, ALDOC, MYO1B, CLINT1, TCEAL5, TSN, LAMTOR1, SORD, P4HA1, PPP2R2D, RAB2A, EDF1, GAPDH, DDX1, PBK, RPA2, UBAP2L, XPO1, TIPRL, RPL27A, FGB, VAPB, IQCB1, SPTBN1, EIF3I, DSG1, KIF18B, RPS25, TCF4, MANF, JUP, HERC1, RAN, EEF1B2, DCX, DRP2, ATP2A2, SSBP1, ENOPH1, COXFA4, YWHAB, PLRG1, PFAS, MRPL37, GFM1, CAPZB, MYL6, PPP3CA, RPS6KB1, LCLAT1, QNG1, TUBB3, NUDT21, HPRT1, VPS26B, IPO9, USO1, OR2AG2, DPM1, SUGT1, PSPH, PYCR2, CDK6, DAP3, GNAI2, AHSG, APEX1, PRPF8, MDH1, ESD, GNG8, NDUFS2, RPS11, ZSWIM9, BCL7A, CSNK2A1, ABCE1, UBQLN1, GLO1, RPS14, SERPINF2, SLC25A3, PSAT1, NPTX2, AASDHPPT, COLEC11, INTS4, DNM1L, GPX1, PSMD5, G3BP2, SERPING1, CEP170, PPP1CB, F2, TUBB6, EIF3L, BTF3L4, BZW1, PRPF19, HSPH1, TSNAX, RBM4, ATXN2L, GNPNAT1, NSDHL, RAC1, TBCA, LRG1, NIPSNAP2, RPS4X, RPL6, GNS, MSI2, KIF5C, HNRNPC, RALGAPA2, PSME1, MRPL50, SF3B2, NUBP1, BCAT1, DTNBP1, RPL7, PTMS, KCTD7, ARMC6, M6PR, TCAF1, SPEN, GART, FTH1, MRPS7, SYNE1, CARHSP1, CDC42BPA, ATP6V1G2, SEC61A1, GPX4, DNM2, STMN1, PRDX3, VPS36, FLG2, PTPN2, PAICS, LMAN2, EIF1AY, DPYSL4, BCKDHB, PFDN2, PSMC3, PARK7, PAFAH1B1, PSMC4, AGT, DCPS, DYNLRB1, PPIH, RAB13, CALR, LANCL1, HPCAL1, GCN1, S100A8, GOT2, FTL, PCMT1, PAWR, KIF21A, IDH3A, COX4I1, ETF1, IMPA1, RPLP0, RPL13, CYCS, TIMM13, WBP2, MIX23, SMO, GCNT7, BDH2, STXBP1, COPA, TXNDC17, GADD45GIP1, OTUB1, BAX, MARCKS, MAPK1, COPG1, NCBP1, SYNCRIP, KIAA1549, PFKM, PCBP2, CAD, CEACAM21, FADS3, CLIP1, ARF4, RAB39A, BPNT1, PMVK, NANS, RPL15, CDK12, H4C8, GSN, LUC7L2, ANXA4, CFL1, PHGDH, SBDS, ELAVL3, VDAC2, RHEB, HBA1, RPS28, CDK1, CRK, CIAPIN1, EML6, PSMD4, COPB1, NELFB, ACY1, ISYNA1, CAPZA1, HK1, IRGQ, PCYT2, DST, VEPH1, SRSF2, CYGB, ARCN1, ARHGDIA, H2BC14, SH3BGRL3, GPHN, FKBP3, PRDX1, CASP14, KLC2, RPL26L1, SRPK2, NUDCD1
